Gene lists read by software from the paper's tables and supplementary files (Rummagene). Names were converted to human gene symbols, whatever the organism studied; row order is not kept.

Genes (5): MAML3, ITPK1, SEMA5B, ANKRD26, TMPRSS2
Column: fgene-07-00179.nxml--Associated_or_flanking_gene

Paper: PMC5061751
